Paper: PMC12674334 (part 3 of 3)
Gene lists read by software from the paper's tables and supplementary files (Rummagene). Names were converted to human gene symbols, whatever the organism studied; row order is not kept.

Column: LABT_A_2295931_SM2353.xlsx-LW_profile_5-Unnamed_10
Genes (30): ABCC4, ARSD, C17orf75, C8B, C9, CA5A, DENND5B, G6PC1, H1-1, HERC6, HLA-A, HTATIP2, ICAM5, IL4I1, LIX1, LYZ, MPST, MPV17, MT-ND4L, MUC12, POLG, PRELID3B, RPL14, SLC5A12, SLC6A6, SUSD2, TMEM150C, UBA7, UBD, ZNF215

Column: LABT_A_2295931_SM2353.xlsx-LW_profile_6-Unnamed_10
Genes (28): ADGRE1, CCT6B, CIRBP, DMC1, EFCAB12, GMFG, GPR52, GZMA, GZMH, HLA-DQA2, MT-ATP8, MT-CYB, MT-ND5, NFE2L3, NOX5, NRCAM, PCNT, POLR1A, POLR1B, RAPGEF6, RUBCNL, SCPEP1, SIGLEC1, SRSF5, TFEC, TGM1, TMPO, TRPV2

Column: LABT_A_2295931_SM2353.xlsx-LW_profile_7-Unnamed_10
Genes (195): ABCA13, ACCS, ADAM20, ADGRE2, ADH1C, AFMID, AGO4, AKAP3, AMBN, ANGPTL5, ANKRD26, APOBR, APOD, APOLD1, ARHGEF3, ARHGEF4, ARMCX2, ARSB, ASAP3, ATP1A4, BATF, BICC1, C1QB, C1orf50, CAPNS2, CARD9, CASTOR1, CCDC187, CCDC50, CCDC9, CCL24, CCL26, CD2, CD226, CD28, CD36, CD3E, CD3G, CD4, CD5L, CD68, CD84, CD8A, CDC123, CFAP54, CHRM1, CLIP3, COG8, CPT1C, CTSD, CXCR6, CYP2U1, DDX31, DNAI3, DYSF, EGFL8, EPDR1, EPHX3, ERVV-2, ETNPPL, FAM161A, FAS, FBRSL1, FBXL20, FCER1G, FCGR2B, FGR, FMO2, FNBP1, FNDC4, FYB1, GADL1, GBP3, GFI1, GIMAP4, GIMAP7, GIMAP8, GLB1L, GPIHBP1, GPNMB, GPR171, GPR88, GTSF1, GVQW3, GZMK, H2AB2, HAVCR1, HLA-A, HLA-DMA, HSD11B1, HSF4, ICAM2, ICOS, IFNG, IKZF4, IL12RB1, IL12RB2, IL18RAP, INTS2, INTS4, ITIH2, ITIH3, JCHAIN, KATNAL1, KCTD17, KLRD1, KNSTRN, KRT85, LAG3, LAT, LIFR, LILRA6, LMNTD1, LRRC4B, LRRFIP2, LY6E, LY96, MAMDC2, MARCO, MCOLN3, MERTK, MROH2B, MT-ND1, MT-ND4, NCF2, NCR1, NKG7, NMRAL1, NPTXR, NTPCR, NTRK2, OR10J5, OR1E1, OR51A7, OR51F2, OR52D1, P2RY6, PAICS, PAOX, PCDHA2, PCOLCE2, PDE7A, PDPN, PILRB, PLA2G5, PLCD1, PLXNA3, POU2AF3, PVRIG, RAB32, RAB37, RBP7, RGS14, RGSL1, RMP24, RPGRIP1, RPS21, SAMHD1, SCAND3, SDK1, SELPLG, SH2D2A, SHANK2, SLAMF6, SLC25A41, SLC38A6, SOX5, SP7, SPATA31F1, SPATA6, SPIRE1, SPOCK2, ST8SIA6, SULT1C4, TBX21, TEP1, THEMIS2, TLR7, TMEM143, TNFRSF17, TRB, UBA1, UBXN11, UNC13D, USP9X, VARS1, VMAC, ZMAT1, ZNF211, ZNF438, ZNF469, ZNF512B, ZNF548, ZNF786, ZYX

Column: LABT_A_2295931_SM2350.xlsx-Table_S3_MS_diff_genes-Unnamed_1
Genes (1898): A1CF, A2M, A4GNT, AADAC, AADAT, AARS1, ABCA1, ABCA13, ABCB1, ABCC1, ABCC2, ABCC4, ABCG1, ABCG2, ABCG5, ABCG8, ABHD14B, ABI3BP, ABLIM2, ABO, ABTB2, ABTB3, ACAP1, ACE, ACE2, ACKR1, ACKR3, ACKR5, ACOD1, ACSBG1, ACSL4, ACTA1, ACTC1, ACTG2, ACTN2, ACTR3B, ADAM10, ADAM9, ADAMTS12, ADAMTS14, ADAMTS17, ADAMTS19, ADAMTS3, ADAMTS7, ADAMTS8, ADCY1, ADCY3, ADCY7, ADGRE2, ADGRF1, ADGRG1, ADGRG5, ADGRG6, ADGRG7, ADGRL1, ADHFE1, ADIG, ADORA1, ADORA2B, ADORA3, ADRA2A, ADRM1, ADTRP, AFF3, AFG2B, AFP, AGMAT, AGPAT1, AGPAT2, AGPAT4, AGR2, AGT, AHDC1, AHI1, AHNAK2, AHR, AHRR, AKAP13, AKAP7, AKAP9, AKNA, AKR1C3, AKR1E2, ALAS2, ALDH1A2, ALDH1B1, ALDH1L2, ALDH9A1, ALOX15, ALOX5AP, ALS2CL, AMBN, AMN, AMT, ANGPT2, ANGPTL4, ANKRD10, ANKRD22, ANKRD50, ANKS4B, ANLN, ANO6, ANPEP, ANXA1, ANXA13, AOC1, AP5S1, APOA4, APOB, APOBEC1, APOBEC2, APOBR, APOC3, APOD, APOE, APOL2, APOL3, APPL1, AQP3, AQP8, ARAP2, AREG, ARG2, ARHGAP10, ARHGAP15, ARHGAP20, ARHGAP23, ARHGAP24, ARHGAP31, ARHGEF1, ARHGEF10, ARHGEF28, ARHGEF3, ARHGEF37, ARHGEF40, ARHGEF5, ARID5A, ARID5B, ARL11, ARL13B, ARL14, ARL4C, ARL6IP5, ARSA, AS3MT, ASAP1, ASB13, ASCL2, ASIC1, ASPH, ASPN, ASS1, ATL3, ATOH7, ATP10B, ATP10D, ATP11A, ATP1B1, ATP2C2, ATP6V0A4, ATP8A1, ATP8B1, ATP8B2, ATP8B4, ATP9B, AUTS2, AXIN2, B2M, B3GNT5, B4GALNT2, BACH1, BAIAP2L2, BANK1, BATF, BATF2, BAZ2B, BCAS1, BCAS3, BCAT1, BCL10, BCL2, BCL2A1, BCL2L15, BCL6B, BCR, BDKRB1, BEGAIN, BEST4, BGN, BHLHA15, BHLHE41, BIN1, BIN2, BLOC1S3, BLOC1S5, BLTP1, BMAL2, BMP1, BMP2, BMP5, BMP8A, BPGM, BPI, BPNT1, BPNT2, BPTF, BSG, BSN, BTBD8, BTG1, BTN1A1, BTN3A3, BTNL2, BTNL9, C17orf113, C1QB, C1QTNF3, C1R, C1S, C1orf162, C1orf94, C2, C22orf39, C2CD2, C3, C3AR1, C3orf52, C4A, C4BPA, C5, C6orf132, C8G, C8orf34, C9, CA1, CA12, CA2, CA3, CA7, CABP1, CACHD1, CACNA1C, CACNA1G, CACNA1I, CAD, CALCA, CAMK2D, CAPN3, CAPN5, CAPZA2, CARD14, CARD9, CARNS1, CASK, CASP1, CASS4, CBL, CBR1, CBS, CCDC146, CCDC152, CCDC181, CCDC68, CCDC80, CCK, CCL17, CCL2, CCL20, CCL21, CCL22, CCN1, CCND2, CCNE1, CCNYL1, CCPG1, CCR1, CCR10, CCR4, CCR5, CCR6, CCR7, CCR8, CCR9, CD109, CD163, CD163L1, CD1B, CD1D, CD1E, CD2, CD200, CD226, CD27, CD274, CD28, CD2AP, CD300A, CD300C, CD36, CD3D, CD3E, CD3G, CD4, CD40LG, CD5, CD52, CD55, CD5L, CD6, CD7, CD70, CD84, CD8A, CD8B, CDC42BPG, CDC50B, CDCA7, CDCP1, CDH11, CDH17, CDH5, CDHR2, CDHR5, CDKN2A, CDKN2D, CDON, CDRT4, CDS1, CDV3, CDYL2, CEACAM19, CEACAM20, CEACAM5, CEBPB, CEMIP, CEMIP2, CENPP, CES1, CFAP53, CFAP99, CFH, CFI, CGN, CGNL1, CHADL, CHGA, CHI3L1, CHI3L2, CHMP4C, CHN1, CHN2, CHODL, CHORDC1, CHP2, CHRDL2, CHRM2, CHRM3, CHRNA2, CHRNA3, CHRNB2, CHST15, CHST2, CHST4, CHST8, CHUK, CIDEB, CIDEC, CIITA, CILP2, CIMAP3, CISD3, CITED4, CKAP2, CKAP4, CKB, CKM, CLCA1, CLCA4, CLCN2, CLCNKA, CLDN15, CLDN2, CLDN7, CLEC12A, CLEC14A, CLEC2B, CLEC7A, CLIP4, CLN5, CLOCK, CLRN3, CLTC, CLTRN, CLU, CLVS2, CNGA3, CNKSR1, CNKSR3, CNNM1, CNR2, CNTN3, COBL, COG2, COL12A1, COL14A1, COL15A1, COL16A1, COL18A1, COL1A1, COL20A1, COL21A1, COL22A1, COL4A5, COL5A1, COL5A2, COL5A3, COL6A3, COL6A5, COL8A1, COL8A2, COL9A3, COMMD6, CORO2A, COTL1, COXFA4L3, CPAMD8, CPO, CPS1, CPT1A, CPXM1, CPZ, CRACD, CRACDL, CRACR2A, CREB3L3, CREBBP, CRHBP, CRHR1, CRIP1, CRIP3, CRLF2, CRMP1, CRTAM, CRTC3, CRYBB2, CRYBG2, CSF3R, CSPG4, CSRNP2, CSRP2, CSTA, CTBS, CTDSP2, CTH, CTLA4, CTRB2, CTSC, CTSL, CTSW, CTSZ, CTXN1, CUBN, CUX2, CXCL2, CXCL8, CXCL9, CXCR3, CXCR6, CYP11A1, CYP1B1, CYP2J2, CYP4B1, CYP4F2, CYP4F22, CYP4F3, CYTH1, CYTIP, DAB1, DAO, DAPL1, DBR1, DCBLD1, DCLK1, DCLRE1C, DCN, DCTD, DDI2, DDIT4, DDO, DDR2, DDX3X, DDX60, DEFB1, DEGS2, DENND11, DENND5B, DEPP1, DGAT1, DGAT2, DHDH, DHRS11, DHRS9, DIP2B, DISP2, DKKL1, DLG5, DLK1, DLL4, DMAC1, DMBT1, DNAJA2, DNASE1L3, DND1, DOCK1, DOCK10, DOCK9, DOK3, DPEP1, DPH1, DPP6, DPP7, DPRX, DPT, DPYS, DQX1, DRC3, DSC2, DSG2, DST, DTX3L, DTYMK, DUOX2, DUSP2, DUSP4, DYNC1I1, DZIP1L, EAF1, EBF2, EBF4, ECM1, EDEM1, EDF1, EEF1A2, EEPD1, EFCAB12, EFEMP1, EFNB2, EFR3A, EGFLAM, EGFR, EIF2AK2, EIF2D, EIF3I, EIF4EBP2, ELAPOR1, ELFN1, ELL2, ELMO2, ELOVL4, EMB, EMG1, EMP1, ENC1, ENPEP, ENPP2, ENPP3, ENPP6, ENTPD5, ENTPD8, EOGT, EOMES, EPAS1, EPHB6, EPM2AIP1, EPPK1, EPS8L1, EPS8L3, EPSTI1, ERAP2, EREG, ERICH4, ERO1A, ERVV-2, ESPL1, ESPN, ESR1, ESRP1, ETV1, ETV3, EVI2A, F11R, FAAP20, FABP1, FABP2, FABP4, FABP6, FADS1, FADS3, FAM107A, FAM110C, FAM110D, FAM111B, FAM114A1, FAM124A, FAM131B, FAM131C, FAM167A, FAM167B, FAM171B, FAM180A, FAM20A, FAM219B, FAM221A, FAM43B, FAM81A, FAM89B, FANCC, FAP, FAT1, FAT4, FAXDC2, FBN2, FBN3, FBP2, FBXO32, FBXO4, FBXO48, FBXW10, FCER2, FCGBP, FCMR, FCRL5, FCRLA, FER1L6, FERMT1, FFAR2, FGD6, FGF1, FGF11, FGFBP1, FGR, FHL2, FIBIN, FJX1, FKBP5, FLRT2, FLRT3, FLT3, FLT4, FLVCR1, FMO1, FMO2, FMO3, FN1, FNDC1, FOS, FOXG1, FOXI1, FOXP3, FOXQ1, FREM1, FRMD1, FRMPD1, FRMPD4, FRY, FTCDNL1, FTO, FUT3, FUT7, FXYD2, FXYD7, FYB2, FYCO1, FYN, FZD1, FZD3, FZD4, FZD5, G6PC1, GADD45G, GAL, GAL3ST1, GALNT10, GALNT3, GALNT5, GAP43, GAS1, GATA3, GATA5, GATA6, GATAD2B, GBA3, GBP2, GBP5, GCNT1, GCNT4, GCSAM, GDA, GDF1, GDF15, GDPD1, GDPD3, GFAP, GFI1, GFI1B, GFPT1, GGT1, GIMAP1, GIMAP4, GIMAP6, GIMAP7, GIMAP8, GIMD1, GIPC3, GJA5, GJC2, GLB1, GLDC, GLIS2, GLOD5, GLS, GMPPB, GNA11, GNA15, GNAQ, GOLGA7B, GOLIM4, GPC4, GPC6, GPD1, GPIHBP1, GPR132, GPR15, GPR153, GPR157, GPR174, GPR183, GPR25, GPR34, GPR35, GPR37L1, GPR62, GPR65, GPR82, GPR84, GPRC5C, GPT, GPT2, GPX2, GPX3, GRAMD1C, GRAMD2B, GRAP2, GRIA1, GRID1, GRK5, GSDMB, GSDMC, GSTA2, GSTM1, GSTO1, GTF2H3, GTF2H5, GTF3C1, GTSF1, GUCA1A, GUCA2A, GUCA2B, GUCY1A1, GUCY1A2, GZMA, GZMB, GZMH, GZMK, GZMM, H2AC12, H2AC25, H2AC4, HAL, HAPLN1, HAPLN4, HBB, HBM, HDAC11, HECW2, HELB, HEMK2, HENMT1, HERC3, HES4, HHAT, HHIP, HHLA2, HIF1A, HJURP, HK3, HLA-A, HLA-B, HLA-C, HLA-DOA, HLA-DQA2, HLA-DRA, HLA-DRB1, HMGCR, HMOX1, HNF1A, HNF1B, HNF4A, HNF4G, HOMER1, HOMER2, HOXA10, HOXA3, HOXA6, HOXA9, HOXC10, HOXC6, HOXD9, HRC, HRH1, HRH2, HS3ST3A1, HS3ST6, HS6ST1, HSD11B1, HSD17B2, HSP90AA1, HSPA6, HSPG2, HTR1D, HYAL1, ICAM1, ICOS, ID1, IDO1, IER2, IFFO2, IFI16, IFI6, IFIT1, IFIT2, IFIT3, IFITM1, IFNGR1, IFNLR1, IGF2R, IGHMBP2, IGLL5, IGSF10, IGSF23, IGSF9B, IKZF4, IL12RB1, IL12RB2, IL13RA1, IL13RA2, IL17B, IL17RD, IL18R1, IL1B, IL1R1, IL1R2, IL20RA, IL22RA2, IL27RA, IL2RA, IL2RB, IL2RG, IL33, IL33R, IL6R, IL6ST, IL7R, INCENP, INSIG1, INSYN1, INTS2, IPO11, IRF2BPL, IRF5, IRF6, IRF7, ISG15, ISX, ITGA1, ITGA2, ITGA4, ITGA5, ITGA6, ITGA7, ITGA9, ITGAL, ITGAV, ITGB6, ITGB7, ITGB8, ITIH4, ITK, ITLN2, ITPR3, ITPRIPL2, IYD, JADE1, JADE3, JAKMIP1, JARID2, JCHAIN, KATNIP, KCNAB2, KCNB1, KCNIP3, KCNJ13, KCNK13, KCNK2, KCNK6, KCNMB4, KCNQ1, KCNS1, KCNT2, KCTD14, KDELR3, KDM2B, KHK, KIAA0232, KIAA1549, KIF21A, KIF5C, KIRREL1, KLB, KLF11, KLF12, KLF2, KLF5, KLHL31, KLHL4, KLK7, KPNA1, KRABD3, KRAS, KRT20, KRT8, KRT84, KRT85, KYNU, L1CAM, LAG3, LAMA1, LAMA3, LAMP2, LAT, LAX1, LBP, LBX2, LCAT, LCMT1, LCP2, LDHB, LDLR, LDLRAD2, LDLRAD3, LDLRAP1, LGALS12, LGALS2, LGALS3, LGALS4, LGR4, LIAT1, LIF, LILRA6, LILRB3, LIMD1, LIME1, LIN7A, LIPE, LIPG, LIPH, LIX1, LLGL2, LMO1, LNPEP, LOX, LOXL2, LOXL4, LPAR3, LRAT, LRATD1, LRBA, LRCH2, LRG1, LRIG2, LRP12, LRRC19, LRRC37A2, LRRC49, LRRC66, LRRC8C, LRRK2, LSAMP, LSP1, LTBP1, LTBP2, LTF, LUM, LY6D, LY6E, LYPD8, LYZ, MACF1, MAF, MAN1A2, MAN1C1, MANBA, MANBAL, MAOB, MAP1A, MAP1B, MAP3K21, MAP3K6, MAP3K8, MAP4K3, MAP6D1, MAP7, MAPK6, MARVELD2, MB21D2, MBOAT1, MCC, MCM4, MDFI, MDFIC, MDH1, MDN1, ME3, MECOM, MED29, MEDAG, MEF2B, MEIS3, MEOX1, MEP1A, MEP1B, METTL16, METTL24, METTL25, MEX3C, MGAM, MGAM2, MGAT5, MGME1, MGST1, MGST2, MIGA1, MISP, MLLT6, MME, MMP1, MMP12, MMP25, MMP3, MMP9, MMRN1, MOGAT2, MPEG1, MPZL2, MRGPRF, MS4A10, MS4A12, MS4A7, MS4A8, MSC, MSMO1, MSN, MSR1, MT-CO1, MT-CO2, MT-ND1, MT-ND2, MT-ND4, MT-ND5, MT-ND6, MTCL3, MTIF3, MTMR1, MTR, MTTP, MTUS1, MUC12, MUC13, MUC16, MUC19, MUC20, MXD1, MXRA5, MYADM, MYBL1, MYBPH, MYCN, MYD88, MYH14, MYH3, MYH9, MYL9, MYMX, MYO16, MYO19, MYO1A, MYO1D, MYO1E, MYO1F, MYO1G, MYO5B, MYO6, MYO7B, MYOC, MYOCD, MYOF, MYRF, MYRFL, MZB1, N4BP1, N4BP2L1, NAALADL1, NAALADL2, NAGS, NANOS1, NAV3, NBEA, NBPF6, NCAM1, NCAM2, NCF1, NCF2, NCF4, NCOA1, NCOA2, NCR3, NDST3, NEDD4, NEFL, NEFM, NEGR1, NEK1, NEK3, NES, NET1, NEU1, NEU4, NEXN, NFKB2, NFKBIZ, NGFR, NHERF4, NHSL3, NID2, NIN, NKAIN1, NKAIN2, NKIRAS1, NKX3-2, NLRC5, NLRP2, NLRP6, NMI, NMRK2, NMU, NMUR1, NNAT, NOD2, NOL4, NOMO1, NOS2, NOSTRIN, NOTCH4, NPAS1, NPC1L1, NPHS1, NPTX2, NPY, NR1H4, NR1I2, NR2C2, NR3C2, NRP1, NRROS, NSG2, NSUN5, NT5DC1, NTN5, NTS, NTSR1, NUDT12, NUDT17, NUP62, NUPR1, OAS1, OASL, OAZ3, OC90, OCLN, OLFM4, OLFML1, OLFML2A, OLFML2B, OLIG3, OR52I2, ORAI2, ORC3, ORM1, OSMR, OSR2, OTUD7A, OTULINL, OVGP1, OVOL2, P2RX1, P2RY11, P2RY2, P2RY6, P4HA1, P4HA2, PA2G4, PACS1, PAFAH2, PAIP2B, PALS1, PAMR1, PAN3, PAPLN, PARD6B, PARM1, PARP4, PARP8, PARVB, PATJ, PCDH1, PCDH17, PCDH7, PCDHGB5, PCDHGB7, PCED1B, PCMTD2, PCSK5, PDCD1, PDE1A, PDE3B, PDE4B, PDE4D, PDE4DIP, PDE8B, PDK1, PDK4, PDPN, PDXK, PDZK1, PDZK1IP1, PDZRN3, PEAK1, PECR, PEG10, PERP, PFKFB3, PGF, PGLYRP1, PGLYRP2, PHACTR3, PHC3, PHETA1, PHF21A, PHF24, PHKA2, PI3, PIEZO1, PIEZO2, PIGR, PIK3CG, PIK3R5, PIK3R6, PILRA, PILRB, PIMREG, PIP4K2A, PIP5K1B, PIPOX, PKD2, PKP1, PKP2, PLA2G2A, PLA2G2D, PLA2G2F, PLA2G3, PLA2G4F, PLA2G5, PLAC8, PLAGL1, PLAU, PLB1, PLCB3, PLCG1, PLCL1, PLCXD3, PLD1, PLD4, PLEK, PLEKHA5, PLEKHB1, PLEKHD1, PLEKHG6, PLEKHH1, PLEKHN1, PLEKHS1, PLIN1, PLIN5, PLOD2, PLP1, PLPP2, PLS1, PLSCR2, PLXNA3, PLXNC1, PMP22, PNLIPRP2, PNPLA3, POF1B, POFUT3, POLA1, POLE, PON3, POP7, POPDC1, POSTN, POU2AF3, POU2F3, PPARG, PPARGC1A, PPFIA4, PPFIBP1, PPP1R16B, PPP1R3G, PPP1R9B, PPP2R2C, PPP2R3A, PPP2R5E, PPP6R1, PRAP1, PRDM11, PREX1, PRKAR2A, PRKCH, PRKCQ, PRKD2, PRKD3, PRKG2, PRKX, PROCR, PROKR1, PRPH, PRR11, PRR13, PRR15, PRR19, PRRT1B, PRRX2, PRUNE2, PRXL2B, PSD2, PSEN1, PSMD11, PSPH, PSTK, PSTPIP1, PTCHD1, PTEN, PTGDR2, PTGES, PTGFRN, PTH1R, PTHLH, PTK6, PTN, PTPN22, PTPN3, PTPRA, PTPRC, PTPRE, PTPRF, PTPRR, PVRIG, PWWP3B, PYCARD, PYY, RAB11FIP5, RAB17, RAB26, RAB27B, RAB37, RAB5B, RAB6B, RAB7B, RAD54L2, RALGAPA1, RALGAPA2, RALGDS, RAPGEF6, RAPGEFL1, RAPH1, RASA3, RASAL1, RASSF5, RASSF6, RBM3, RBM44, RBM47, RBP1, RBP2, RBP4, RBP7, RDX, REEP5, REEP6, RESF1, REST, RETNLB, RFFL, RFK, RFLNA, RFX7, RGS13, RGS14, RGS18, RGS5, RGS6, RHBDL2, RHEX, RHOD, RHOU, RIGI, RIMKLA, RINL, RINT1, RND1, RNF114, RNF125, RNF128, RNF141, RNF149, RNF152, RNF180, RNF207, RNF213, ROBO1, ROS1, RPRM, RPS11, RPS21, RSAD2, RSBN1L, RTP4, RUBCN, RUBCNL, RXRG, RYR2, RYR3, S100A1, S100A4, S100G, S1PR1, S1PR4, SAA2, SACK1G, SAMD10, SAMD4A, SAMD9, SAMHD1, SAMSN1, SAP30L, SATB1, SATL1, SBK1, SC5D, SCAPER, SCD, SCG2, SCGB1A1, SCGB1C1, SCIN, SCML1, SCML4, SCN2A, SCN3A, SCN9A, SDC3, SDC4, SDCBP2, SDK1, SDK2, SDS, SDSL, SEC14L5, SEC24A, SELE, SELENOP, SELENOT, SELL, SELP, SELPLG, SEMA3D, SEMA4F, SEMA4G, SEMA6D, SENP2, SENP5, SERPINB9, SERPINE1, SERPING1, SERTAD4, SESN3, SFRP2, SFRP5, SFTA2, SGCG, SGIP1, SGPL1, SH2D1B, SH2D4B, SH3BGRL2, SH3BP2, SH3BP4, SH3PXD2A, SH3TC2, SHANK3, SHISA2, SIDT1, SIGLEC1, SIGLEC14, SIGLEC15, SIGLEC5, SIRPB2, SIX4, SKAP1, SLA2, SLAMF1, SLAMF8, SLC10A2, SLC12A4, SLC12A8, SLC13A1, SLC13A2, SLC15A5, SLC18A3, SLC1A1, SLC1A2, SLC1A4, SLC22A2, SLC24A1, SLC24A4, SLC25A2, SLC25A24, SLC27A2, SLC28A1, SLC28A3, SLC2A5, SLC2A7, SLC30A1, SLC30A10, SLC30A4, SLC30A9, SLC31A1, SLC34A3, SLC35D2, SLC35F5, SLC35G1, SLC38A2, SLC38A3, SLC39A5, SLC44A4, SLC45A3, SLC51A, SLC51B, SLC52A3, SLC5A1, SLC5A11, SLC5A12, SLC5A4, SLC5A8, SLC60A1, SLC67A1, SLC6A1, SLC6A20, SLC6A8, SLC7A3, SLC7A7, SLC7A9, SLC9A1, SLC9A2, SLC9A9, SLCO3A1, SLITRK6, SLPI, SMAD1, SMAP2, SMC4, SMCO3, SMIM22, SMIM24, SMTNL2, SNAPC4, SNCA, SNX22, SNX24, SOCS3, SOCS5, SOWAHB, SOX10, SP140, SP140L, SPAG9, SPATS2L, SPDEF, SPHK1, SPIC, SPIRE2, SPOCK2, SPON1, SPP1, SPSB1, SREBF1, SRGN, SRXN1, SSBP3, SSH2, SSTR1, SSX2IP, ST3GAL1, ST6GALNAC2, ST8SIA1, ST8SIA4, ST8SIA5, STAC, STAC3, STAMBP, STAP1, STARD4, STAT4, STAT5A, STAT5B, STK26, STRA6, STXBP5, STXBP5L, SUB1, SULF2, SULT1A1, SULT1C4, SULT1E1, SUSD1, SYCE2, SYNE1, SYT13, SYT7, SYTL3, SYTL4, TACC1, TACR2, TAF4B, TAGAP, TAP1, TARBP1, TBC1D14, TBC1D20, TBC1D2B, TBC1D4, TBC1D8B, TBX21, TBX3, TC2N, TCAF2, TCEAL2, TCF21, TCN1, TCP11, TEAD1, TENM2, TENT5A, TES, TESPA1, TEX2, TEX44, TFAM, TFEC, TFF2, TGFB1, TGM1, TGM2, TGS1, THBS1, THBS4, THEMIS, THEMIS2, THRSP, THSD4, THY1, TIAM2, TIGD2, TIGD3, TIGIT, TIMP1, TINAG, TLCD2, TLCD4, TLE2, TLK1, TLR10, TLR2, TLR3, TLR7, TM4SF4, TM7SF2, TMC4, TMC5, TMED7, TMEM102, TMEM125, TMEM139, TMEM144, TMEM17, TMEM179, TMEM204, TMEM215, TMEM229B, TMEM230, TMEM236, TMEM252, TMEM253, TMEM26, TMEM37, TMEM45B, TMEM52, TMEM71, TMEM72, TMEM86B, TMEM91, TMIGD1, TMIGD3, TMOD3, TMPO, TMPRSS2, TMSB15B, TNC, TNFAIP2, TNFAIP3, TNFRSF12A, TNFRSF13B, TNFRSF17, TNFRSF19, TNFRSF1B, TNFRSF25, TNFRSF6B, TNFRSF8, TNFSF10, TNFSF11, TNFSF14, TNFSF8, TNFSF9, TNIK, TNRC6A, TNRC6C, TNS4, TOB1, TOX, TPPP, TPPP3, TPX2, TRAF1, TRAM2, TRAT1, TRB, TREML2, TRERF1, TRH, TRIM15, TRIM40, TRIM44, TRIM72, TRPA1, TRPC1, TRPC6, TRPM2, TRPM4, TRPS1, TRPV6, TRRAP, TSHZ3, TSPAN10, TSPAN12, TSPAN18, TSPAN32, TSPAN5, TSPEAR, TTC16, TTC22, TTC36, TTF2, TTLL12, TTLL7, TTN, TUBA1C, TUBAL3, TUBB3, TUFT1, TVP23A, TXK, TXNDC2, TXNDC5, TXNIP, UACA, UBD, UBXN11, UCHL1, UCP2, UCP3, UFL1, UGT1A3, UGT2A3, UNC5CL, UNC93A, UPB1, UPK3BL1, UPP2, UQCRC2, UQCRH, URB1, USP2, USP24, USP53, VAMP5, VASH1, VAV3, VCAM1, VCL, VDR, VEGFD, VIL1, VIP, VIT, VSIG10, VSTM2B, VTN, VWF, WDPCP, WFDC1, WFDC2, WFIKKN2, WIPF3, WNK1, WNT4, WNT5B, WWC1, WWTR1, XAF1, XCR1, XIRP2, XK, XKR4, XKR9, XPNPEP2, XPO5, XPO6, YBX2, YES1, YPEL1, ZAP70, ZBP1, ZBTB16, ZBTB37, ZBTB4, ZBTB46, ZCWPW1, ZFP36L2, ZFR2, ZMYM5, ZNF17, ZNF251, ZNF286A, ZNF292, ZNF318, ZNF366, ZNF385D, ZNF467, ZNF536, ZNF548, ZNF606, ZNF613, ZNF740, ZNF79, ZP3, ZSCAN21, ZSWIM5, ZYX

Column: LABT_A_2295931_SM2339.xlsx-Sheet1-Unnamed_0
Genes (9): ADH1C, CD28, CHUK, COL3A1, FOS, NAGS, PLIN5, SELL, SLC7A7
